Gene lists read by software from the paper's tables and supplementary files (Rummagene). Names were converted to human gene symbols, whatever the organism studied; row order is not kept.

Genes (6): C5, C4A, C6, C3, C7, C2
Column: DataSheet_1.docx-0-Supplementary_Table_1_The_distribution_of_the_training_set_and_testing_set_images_1
Caption: al., 2020; Hasan et al., 2021. Example results of data augmentation are shown in **Supplementary Figure 1**  Click here for additional data file

Paper: PMC10040655
